Paper: PMC5097387
Gene lists read by software from the paper's tables and supplementary files (Rummagene). Names were converted to human gene symbols, whatever the organism studied; row order is not kept.

Column: 13058_2016_772_MOESM14_ESM.xlsx-Sheet1-Unnamed_1
Genes (24): ANKLE1, BABAM1, BST2, BTBD16, COLGALT1, FGF19, FGFR2, GTPBP3, LTO1, MAP3K1, MYC, MYO9B, NR2F6, NXNL1, PLVAP, PPIF, TACC2, TMEM221, UNC13A, USE1, USHBP1, ZFYVE26, ZMIZ1, ZNF365
